Source: Rummagene, which extracts columns of genes from supplementary tables. Genes are given as human symbols even where the study used another organism, and not in the table's order.

Genes (6): ATP5PF, F2, F3, F5, F7, F8
Column: pharmaceutics-14-02096.nxml--Conditions
Caption: Placebo formulations (**Table 3**)  Test values for moisture content in placebo (F1–F8) resistance to crushing and weight variation (results are shown as mean value ± standard deviationInitialsF2F3F4F5F6F7F830% humidity75% humidity

Paper: PMC9608154
